Paper: PMC13605989
Gene lists read by software from the paper's tables and supplementary files (Rummagene). Names were converted to human gene symbols, whatever the organism studied; row order is not kept.

Column: v1.xml-Table_1-Isoform
Genes (10): SLC2A1 SLC2A11 SLC2A12 SLC2A14 SLC2A2 SLC2A3 SLC2A4 SLC2A5 SLC2A6 SLC2A7

Column: v1.xml-Table_1-Gene_Symbol
Genes (14): SLC2A1 SLC2A10 SLC2A11 SLC2A12 SLC2A13 SLC2A14 SLC2A2 SLC2A3 SLC2A4 SLC2A5 SLC2A6 SLC2A7 SLC2A8 SLC2A9

Column: v1.xml-Table_2-Gene_Symbol
Genes (8): SLC50A1 SLC5A1 SLC5A10 SLC5A2 SLC5A3 SLC5A4 SLC5A7 SLC5A8
